Gene lists read by software from the paper's tables and supplementary files (Rummagene). Names were converted to human gene symbols, whatever the organism studied; row order is not kept.

Genes (7): GC, CYP27B1, CYP27A1, VDR, CYP24A1, CYP2R1, CYP3A4
Column: fgene-16-1598525.nxml-TABLE_1-Gene

Paper: PMC12234307
